Source: Rummagene, which extracts columns of genes from supplementary tables. Genes are given as human symbols even where the study used another organism, and not in the table's order.

Genes (19): CA2 ADIPOQ WEE2 BMP5 CCL21 SFRP2 PIK3IP1 STC1 RGS22 ENPP2 CDK1 CD38 F2R STK17A APOD CBFB IDO1 UCHL1 NR1H4
Column: animals-10-01924.nxml--Gene_Symbol
Caption: fold change of│1.5│. These nineteen genes represented almost 60% of the total DEG well-annotated (**Table 3**)  Nineteen significant differentially expressed genes involved in cell death in ovarian tissueSTC1IDO1APODENPP2WEE2CDK1CBFBCD38RGS22STK17AADIPOQCCL21UCHL1F2RPIK3IP1SFRP2BMP5NR1H4CA2

Paper: PMC7593938
